Source: Rummagene, which extracts columns of genes from supplementary tables. Genes are given as human symbols even where the study used another organism, and not in the table's order.

Genes (11): AKT1 CCNE1 CD63 CDH1 CDH2 CTNNB1 DOC2B GAPDH SNAI1 VIM ZEB1
Column: 41598_2024_Article_84643.nxml-Table_1-Antibody_Name

Paper: PMC11695970
